Paper: PMC11567880
Gene lists read by software from the paper's tables and supplementary files (Rummagene). Names were converted to human gene symbols, whatever the organism studied; row order is not kept.

Column: 41417_2024_Article_805.nxml-Table_1-Symbol; 41417_2024_Article_805.nxml-Table_1-ID
Genes (15): ADAMTS1 BAG2 CIT CTHRC1 DSC3 KIF23 MAD2L1 MDK PODXL PRSS23 SELE SPARC TNNT1 TRAF2 UHRF1
